Paper: PMC3690947 (part 1 of 3)
Source: Rummagene, which extracts columns of genes from supplementary tables. Genes are given as human symbols even where the study used another organism, and not in the table's order.

Column: NIHMS455856-supplement-9.xls-Coarse_modules-Unnamed_1
Caption: regulator and the genes in the module with which it was associated by Ontogenet (**Supplementary Table 8**)
Genes (45): SPI1 YY1 GABPA GATA2 MAFB REL EBF1 E2F8 ETS1 ATF3 NFYA HOXB3 MYCN HSF2 RXRA STAT3 MAX STAT4 AR ZFX TCF7L2 KLF6 SP1 E2F6 IRF9 E2F1 POU2F2 NRF1 ATF4 CEBPB KLF4 TCF3 GATA4 STAT2 E2F4 IRF7 E2F7 STAT6 MYC SREBF2 KLF15 STAT1 IRF4 CEBPA NFYB

Column: NIHMS455856-supplement-9.xls-Fine_modules-Unnamed_1
Caption: regulator and the genes in the module with which it was associated by Ontogenet (**Supplementary Table 8**)
Genes (23): NFYB STAT1 E2F4 STAT2 NFYA E2F8 E2F7 CEBPA E2F1 ETS1 STAT3 EBF1 POU2F2 IRF1 GABPA CEBPB MYC E2F6 SPI1 MYCN IRF9 MAX SREBF2

Column: NIHMS455856-supplement-13.xls-Candidate_regulators-Supplementary_Table_12_-_Candidate_regulators
Caption: (>0.85) with another regulator that passed the cutoff. This resulted in 578 candidate regulators (**Supplementary Table 12**)
Genes (560): LEF1 CUX1 HOXD12 SUZ12 KLF12 JUNB ELK4 ASF1B SOX14 PBRM1 DNMT1 NR1D2 PPARG KLF6 CREBBP KDM5B MYSM1 NR1D1 HIF3A FOXJ3 PTTG1 TCF7 ACTL6A BUD31 HOXA9 IRF2BP2 DPY30 SREBF2 STAT2 IRF6 CEBPA BACH1 SMYD1 SETDB2 BMAL1 TFEB CREB3 L3MBTL2 HLTF CEBPZ PBX3 NFIA POU2F1 KLF13 LMO4 ASF1A TCF19 NFE2 SOX13 AFF4 PROX1 ARID5A AFF1 SP3 NFKB1 THRA NSD2 HSF2 AHCTF1 FOXC2 DDX3X SUPT20H STRN3 CEBPG TCEAL8 BAG1 NFIC CLOCK KDM6A TAF9 LDB2 FOS MTA1 TFDP2 ID3 NSD3 NFKB2 CEBPB MXD4 TOX NCOA4 ATF7IP SALL2 CBX1 AEBP1 SOX4 ESR1 ZFHX3 FLI1 MEOX1 TAF11 TAF1A MYNN BCL11B CITED2 MYCN OSR1 SP100 PLAG1 MYC NR4A3 TP53 HOXB3 FOXN3 FOXJ2 CNBP MEIS2 PHTF1 RFX3 ENO1 MEF2C ARID4B EGR2 HMGN5 NCOR1 KMT5A HIF1A ARID5B PRMT5 AATF RELB RNF2 HDAC3 FOXN2 CBX4 BARHL2 ZGPAT MEIS1 NFATC4 TBX6 TFDP1 HIVEP3 NCOA7 GPBP1 E2F5 SPIB NFE2L2 HOXD8 TRPS1 CEBPD PATZ1 NFATC1 RUNX1T1 ELOF1 EHF KAT6A CBX7 ATF1 E2F6 HBP1 ARID3A COPS2 PAX1 TCF20 SMAD2 HES1 CHD3 CHURC1 CHD1 POU2AF1 IKZF2 DTX3L CTCF RBL2 HDAC6 RREB1 STAT4 SMARCD2 ARID2 SNAI3 FOXD4 TLE5 POU2F2 TRIM14 ZBTB38 NFATC2 POU2F3 PHF5A ZNF318 KMT2C SMARCB1 PLAGL1 NFIX KMT2A VEZF1 TAF4B KMT2E HOXA2 MAF HOXB7 TGIF1 IRF2 RUNX1 ENY2 ZMYND11 HMGA2 ZBTB16 NPAT MYCL STAT6 RBBP4 IRF7 SMAD3 KDM3A CTBP2 BRD8 ZEB1 AEBP2 AHR MYCBP AFF3 BATF SMARCA5 IRF5 HOXA5 SOX5 DTX1 IRF4 HLX STAT5A FOXL1 HDAC5 CREBL2 FOXO3 FUS CEBPE FOSB HES6 RLF EBF1 POU6F1 PIAS3 CHD7 PURB ITGB3BP LZTR1 ZBTB33 MGA CSRNP1 FOXP3 PKNOX2 HNF4A ZHX1 CCNT2 RARA PIAS1 RUNX3 HLF HDAC1 E2F8 KLF4 RELA KLF3 IKZF5 RARG BATF3 JUND SOX9 FOXD3 E2F4 MSL3 MYB SMAD9 MORF4L2 GATA6 ETV6 SCMH1 TWIST1 FUBP1 UHRF1 ATF7 SMYD3 ZNF148 MSX1 CREM EGR1 BHLHE41 ZNF219 TCF25 HCFC1 KDM6B CARM1 HDAC7 NPAS2 TCF12 DNMT3A HDAC10 TEAD2 NR3C2 ETS1 HIVEP1 EED MAZ KDM1B VDR NFYB NFKBIA SPI1 PNN HIC1 ETV5 ZBTB7A HOXA6 POU4F2 ELK3 WDR5 ARID3B NR2C1 KDM5D NOLC1 SUV39H1 IKZF4 BCL6B KLF2 ATF6B IRF9 E2F1 CARF PPARD PADI4 YEATS4 EZH1 NR4A2 EPAS1 NR4A1 TWIST2 SMARCD1 TAF2 KLF9 HMGN3 NKRF JUN JMJD1C SATB1 ZFPM1 MYBL2 HDAC4 NCOA5 SOX21 FOXO1 NCOA3 GABPB1 TEAD1 ATF2 SP140 RERE STAT1 IRF8 YBX3 ATF6 SMAD1 HDAC9 IRF3 TRIM25 TAF1 RNF141 RXRA TCF7L2 JDP2 REST MTF2 ECSIT MECOM FHL2 SKIL GATA2 MXD1 EZH2 MITF MLXIP GLIS2 SOX17 PML LPP DACH1 MEF2D RFX5 BRD7 TCF3 SPIC LMO2 BCL6 HOXA7 ETV3 TCF15 IKZF3 DMTF1 SUV39H2 ILF3 NFIB RUNX2 FOXM1 KLF15 KLF10 TSC22D1 GATA4 EOMES NCOA2 PCGF2 BCOR NFKBIE NAB1 RUVBL2 STAT5B SMAD4 ETV1 EGR3 MAFB MEF2A ZNF140 MAFF BPTF KLF1 NR3C1 HOXC4 TBX21 HMGB2 ARID1A NAB2 PAWR PRDM1 E2F3 ETF1 ID2 SOX30 TRIM28 CREB3L1 BCL11A TFEC PAX5 SMAD5 NR5A2 ZHX2 EYA1 CBY1 PBX1 TCF4 HAT1 XBP1 SMARCC1 MEOX2 TRERF1 RBBP7 MYBL1 CIITA REL NFIL3 CREG1 SP110 IKZF1 ATOH1 KAT2A CBX2 FOXP1 ATAD2 RARB ZFP36L2 FOXE3 SMAD7 SMARCA2 FOXO4 CREB3L2 PA2G4 FOSL2 RUVBL1 EYA2 KAT6B FOXK1 PLAGL2 MEIS3 KLF7 BCL3 CBX5 SOX7 ATF4 ZBTB7B GFI1B AR RFX7 GATA3 WWTR1 ASCC1 E2F2 RBPJ KDM2B RCOR2 LMCD1 PRDM9 GFI1 ELF1 PHB2 PFDN1 NPM1 MLLT3 HHEX HDAC2 SP4 BAZ1A MYEF2 MSC PKNOX1 LCOR GATA1 ARID1B BCLAF1 FOXS1 TSC22D3 ETS2 SAP18 RCBTB1 NFATC3 E2F7 LRRFIP1 PRDM5 NOTCH3 ID1 LYL1 TRIM13 FOXP2 BACH2 HIVEP2 RORC IRF1 BTAF1 NFE2L1 ZBTB25 SOX18 E4F1 PRRX1 ATF3 ERG BHLHE40 NR2F2 MBD2 HMGB1 SNAI2 RORA NFAT5 KDM5A RBL1 INSM1 FOXP4 PHF21A ASH2L CHD9 STAT3 PHF1 ARID4A ZEB2 ASH1L KLF8 CBX3 NR1H3 SMARCE1 NFYA BBX KCNIP3 CBFA2T3 PRMT7 PBX2

Column: NIHMS455856-supplement-11.xlsx-lineageSpecific_12-Unnamed_1
Caption: rank regulators as lineage activators and repressors based on the entire model (Fig. 6d, **Supplementary Table 10**)
Genes (159): KLF2 ARID5B RBL1 NSD2 STAT1 NCOA4 PBRM1 BHLHE41 SP3 XBP1 NCOA3 LMO2 NSD3 CBX5 SREBF2 MTA1 KDM6A E2F7 MSL3 CBX7 SMARCC1 ILF3 IRF1 PATZ1 CNBP PAX5 RBBP7 DNMT1 FUS FOXO1 MGA BCL11A NFKBIA NCOR1 SUZ12 HDAC3 SUV39H1 PBX2 MORF4L2 NFKB1 ATF7 PHF5A ASF1B TRIM14 FOXP1 HDAC9 COPS2 ACTL6A HAT1 ZNF318 NOLC1 POU2AF1 DTX3L EZH1 SP100 STAT4 SMAD4 BAG1 SAP18 SMARCA5 PIAS1 SPI1 MEF2A TCF12 AHCTF1 SP110 ETS1 MTF2 ELOF1 KDM5A REL FLI1 BRD7 ATF6 SP140 HMGA2 TCF4 PHF1 RBBP4 SOX4 KMT2E POU2F1 TCF19 BRD8 DPY30 RUVBL1 KDM5B ARID4A NFATC3 ERG TFDP2 TRIM28 RNF2 KMT2A SKIL POU2F2 BPTF YEATS4 RREB1 TAF9 MYC CCNT2 IRF4 CHD9 RNF141 NPM1 BAZ1A IRF8 ATF2 RELB HDAC7 FUBP1 ATAD2 BCLAF1 PA2G4 BTAF1 FOXM1 PNN KLF13 KLF6 FOXO3 SPIB ETV3 HBP1 MYBL2 CIITA DDX3X EBF1 ARID4B TAF1 NFATC1 CBX1 CHD7 PRMT5 IRF5 KAT2A STAT6 E2F8 HMGB2 SMARCD1 ELK4 NFYA RUVBL2 GABPB1 MYSM1 MEF2C PHB2 MEIS1 TLE5 SMARCB1 RFX5 ARID3A UHRF1 KMT2C TAF2 TSC22D1 CBX4 ENO1 ASH1L

Column: NIHMS455856-supplement-11.xlsx-lineageSpecific_12-Unnamed_3
Caption: rank regulators as lineage activators and repressors based on the entire model (Fig. 6d, **Supplementary Table 10**)
Genes (162): LMO2 SP140 FLI1 KDM5A PBX1 KLF2 NCOA3 SMAD2 NFE2L1 MAFB KLF10 SPI1 MAF PRDM1 JDP2 PIAS3 STAT6 SMARCB1 DNMT1 KDM6A HMGN3 BPTF CEBPG REL NFYA CNBP ARID4A ELOF1 RUNX2 XBP1 CREG1 IRF5 TLE5 STAT4 IRF9 PNN DTX3L EHF LPP AHR RBBP4 HBP1 ASH1L FOXP1 ASF1B CIITA SREBF2 KLF6 KLF4 PHF5A ZFP36L2 SKIL TAF9 NPM1 IRF1 SMARCA5 DPY30 ETS1 ID2 FOXN2 SMARCC1 PIAS1 HLX KMT2C ARID1B NSD3 SAP18 HAT1 CBX7 TSC22D1 MORF4L2 CREBL2 INSM1 PA2G4 ATF3 FUBP1 MYCL DDX3X RBL1 HIC1 CCNT2 EZH1 SP110 ATF4 MEF2A NFKB1 NFIL3 NCOR1 NFATC2 MAFF IRF6 NFKB2 ENO1 KMT2E BCLAF1 SP3 NCOA7 IRF4 STAT2 RBPJ IRF7 ARID5B RUVBL1 MYC FUS KMT2A NR4A2 BHLHE40 TRIM14 CHD9 NR4A3 BCL11A LRRFIP1 HSF2 HLTF COPS2 BTAF1 RELB MEF2C EED ZFHX3 BACH1 ETV3 NFIX AEBP2 ATF2 HES1 ETS2 BAZ1A RREB1 PHB2 JUNB CEBPB RUNX1 NAB1 TRPS1 KLF7 FOXO3 PRMT5 TRIM25 NCOA4 ATF6 CSRNP1 CREB3 EPAS1 SMAD4 SUZ12 STAT1 CEBPA HDAC3 PBRM1 RBBP7 TCF12 KLF3 NFKBIA NFE2L2 TRIM28 NFAT5 TCF19 HMGB2 SP100 CBX4

Column: NIHMS455856-supplement-11.xlsx-lineageSpecific_12-Unnamed_5
Caption: rank regulators as lineage activators and repressors based on the entire model (Fig. 6d, **Supplementary Table 10**)
Genes (78): CEBPE ARID4A SPI1 TFDP1 SP110 SREBF2 HBP1 CREG1 ATF2 SAP18 SP140 DDX3X KLF3 IRF9 ZEB2 BAZ1A NSD3 KMT2C SP100 KLF2 NCOA4 NCOR1 NFE2L1 KDM3A IRF7 STAT1 KLF6 SMAD2 IRF5 HLX FOXO3 LMO2 RBPJ PIAS1 MEF2A ASH1L HMGB2 CREB3 JUNB DTX3L EZH1 KLF10 TLE5 SP3 ARID5B KMT2E BACH1 NFE2 KDM5A FLI1 DACH1 NAB1 PBX2 CNBP IRF1 ETS1 HDAC4 REL BPTF STAT6 PADI4 SKIL XBP1 PBX1 LRRFIP1 ENO1 STAT3 ATF3 NFKBIA RREB1 NFKB1 SMAD4 CSRNP1 PBRM1 KLF13 KLF7 CEBPB TRPS1

Column: NIHMS455856-supplement-11.xlsx-lineageSpecific_12-Unnamed_7
Caption: rank regulators as lineage activators and repressors based on the entire model (Fig. 6d, **Supplementary Table 10**)
Genes (121): NFYA SMARCA5 SUV39H1 SMAD4 NPM1 PBX1 CEBPA KMT2E RBBP7 MYCN CBX1 RUVBL1 BPTF SREBF2 TLE5 L3MBTL2 ERG MYC DNMT1 HMGB2 XBP1 SAP18 GATA1 LMO2 MSL3 PATZ1 PIAS1 NFIX E2F6 TFDP2 TAF9 FUBP1 PHF5A UHRF1 E2F8 CNBP SPI1 ILF3 STAT4 EZH1 KAT2A PA2G4 AATF BRD8 CHD9 PNN KDM5A CCNT2 MEF2A PBRM1 IKZF2 NCOR1 DPY30 TRIM28 SMYD3 HMGA2 SP3 ELK3 MTF2 PBX2 RBBP4 MGA NFATC3 MORF4L2 ELK4 GATA2 MTA1 NOLC1 FOXP1 ACTL6A SUZ12 COPS2 HAT1 STAT6 KMT2A ZFPM1 HLF SMARCB1 TSC22D1 ATAD2 SOX4 RREB1 NCOA3 BTAF1 BCLAF1 NFAT5 ASF1B DDX3X HBP1 ATF2 BCL11A HDAC3 TAF2 MEF2C MYBL2 PRMT7 SMARCD1 NSD2 TCF12 KDM5B PRMT5 BAG1 ELOF1 FLI1 PHB2 FOXO3 CBX5 SMAD5 MEIS1 RBL1 BRD7 GABPB1 NCOA4 SMAD3 CREG1 FUS SMARCC1 RUVBL2 NSD3 ENO1 TAF1

Column: NIHMS455856-supplement-11.xlsx-lineageSpecific_12-Unnamed_9
Caption: rank regulators as lineage activators and repressors based on the entire model (Fig. 6d, **Supplementary Table 10**)
Genes (135): SMAD3 MTA1 PNN DDX3X ACTL6A ETV3 PADI4 MAFB CCNT2 SUV39H1 LRRFIP1 STAT6 ID2 SMARCB1 JUNB ZEB2 CTBP2 SPI1 KLF2 MEF2A FOXO3 STAT1 PIAS1 ATF6 CREB3 PA2G4 KLF13 CIITA KMT2E TCF19 KLF6 MEIS1 KLF3 HDAC3 HLTF NSD3 ATF4 FUBP1 NPM1 PRMT5 ASF1B FLI1 KAT2A BHLHE41 PBRM1 BCLAF1 TRIM14 ETV1 GATA2 TAF9 CEBPG MYC KLF9 REL DPY30 BCL11A BTAF1 SP100 NCOA4 KLF4 PHB2 MORF4L2 POU2F2 NFKBIA KLF7 EPAS1 DTX3L RUVBL2 CREG1 TRPS1 COPS2 HBP1 MYBL2 DNMT1 PPARG HAT1 NR1H3 ELK3 LMO2 SP3 TRIM28 NFKB1 SAP18 RXRA STAT3 E2F8 UHRF1 MITF SMAD4 TFEC CNBP XBP1 ATF2 GATA6 TLE5 ELOF1 ZFPM1 ARID5B PHF5A NFYA RBBP7 FUS RBBP4 ITGB3BP BAZ1A RUVBL1 ATF3 NFE2L1 MEF2C ARID4A EZH1 CLOCK ENO1 CEBPA CEBPB NCOA3 IRF4 SKIL SREBF2 MAF NFIX BACH1 RBL1 TSC22D1 YEATS4 IRF5 IRF7 GATA1 KLF10 SPIC RBPJ CHD9 RREB1 BATF3 HMGB2

Column: NIHMS455856-supplement-11.xlsx-lineageSpecific_12-Unnamed_11
Caption: rank regulators as lineage activators and repressors based on the entire model (Fig. 6d, **Supplementary Table 10**)
Genes (113): TLE5 DDX3X PIAS1 BPTF RARA NPM1 TRIM28 HMGB2 KMT2C DTX3L UHRF1 ARID5B FUS NCOA3 KDM5A ASH1L ITGB3BP CIITA DPY30 SPI1 CSRNP1 CHD9 KLF3 NCOR1 NFYA RBPJ TRPS1 NFIX CTBP2 ATF2 PPARG ATF7 SKIL IRF7 LRRFIP1 MEF2C PA2G4 XBP1 NAB1 SP110 RREB1 PRMT5 CREB3 PHB2 STAT6 SMAD2 FOXO3 SREBF2 NFKBIA ELOF1 SMARCB1 NCOA4 REL STAT1 RUVBL2 HAT1 PHF5A ENO1 STAT3 KLF4 HBP1 TCF19 ATF6 PBRM1 KLF2 KMT2A CNBP IRF5 SP3 BTAF1 IRF9 CCNT2 MEF2A CEBPG SP100 HDAC5 SAP18 DNMT1 KLF13 BCLAF1 SUV39H1 SP140 RBBP7 CEBPB BAZ1A CREBL2 PNN BACH1 CEBPA NFKB1 BCL11A HLTF FUBP1 HDAC3 IRF1 FLI1 POU2F2 CREG1 ATF3 SMAD4 KLF10 LMO2 ASF1B KMT2E RBBP4 ARID4A KLF6 HLX NSD3 COPS2 ZEB2 JUNB RELB

Column: NIHMS455856-supplement-11.xlsx-lineageSpecific_12-Unnamed_13
Caption: rank regulators as lineage activators and repressors based on the entire model (Fig. 6d, **Supplementary Table 10**)
Genes (85): NSD3 EZH1 NPM1 STAT6 NFKB1 NAB1 PBRM1 SUZ12 RBL1 STAT1 DTX3L IRF1 LEF1 GATA3 ATF6 PA2G4 KLF13 PIAS1 NFATC1 RBL2 ELOF1 BAZ1A IRF7 NCOA4 HAT1 ELK4 KLF2 EOMES RBBP7 FOXO3 SAP18 ID2 HMGB2 CNBP ARID5B MXD4 BPTF XBP1 HBP1 PHB2 FLI1 SMARCC1 PHF1 FUBP1 SMARCB1 ENO1 NFATC3 MYC TCF7 ASF1B NSD2 KDM5A RBBP4 SMAD3 TRIM14 KLF6 DNMT1 PNN SP3 NCOR1 TLE5 CBX7 ATF2 MTA1 KMT2E HDAC3 STAT4 DDX3X SMAD4 SP110 TBX21 TRIM28 ETS1 SMARCA5 ZFPM1 COPS2 CHD7 FOXP1 BCLAF1 NOLC1 KMT2A MEF2A PRMT5 SP100 KLF3

Column: NIHMS455856-supplement-11.xlsx-lineageSpecific_12-Unnamed_15
Caption: rank regulators as lineage activators and repressors based on the entire model (Fig. 6d, **Supplementary Table 10**)
Genes (112): SP100 FUBP1 NOLC1 DDX3X EZH1 PURB MSL3 HDAC3 PA2G4 KMT2C KDM5B ASF1B PRMT5 DNMT1 ZBTB16 NSD3 ENO1 SP3 NFKBIA UHRF1 SMAD4 ATF4 SMARCA5 STAT1 NCOA4 TCF19 AEBP2 NSD2 NCOA3 HAT1 PBRM1 NPM1 TCF7 SUZ12 TLE5 MGA GATA3 SMAD7 RCBTB1 BCL11B KLF3 SAP18 ILF3 TBX21 RBBP7 PNN PIAS1 PHB2 KMT2E BPTF TRIM28 NFATC2 BAZ1A BAG1 HMGB2 TRIM14 ARID5B RBL1 MXD4 SKIL SP110 NFKB1 DTX3L COPS2 IRF1 DPY30 ID2 ATF2 KMT2A SMAD3 MEF2A SMARCB1 BRD7 LEF1 TCF12 ASH1L MYC ELK4 NCOR1 BCLAF1 FLI1 CBX7 KLF6 RNF2 ATAD2 REL FUS FOXO3 NFATC1 STAT6 SMARCC1 CHD7 MTF2 RUVBL1 NAB1 PHF1 IKZF2 RELB IRF7 HBP1 HDAC7 CNBP BTAF1 ETS1 RBPJ TOX KLF2 JUNB KDM5A STAT4 NFATC3 ZFPM1

Column: NIHMS455856-supplement-11.xlsx-lineageSpecific_12-Unnamed_17
Caption: rank regulators as lineage activators and repressors based on the entire model (Fig. 6d, **Supplementary Table 10**)
Genes (167): AFF1 SMARCB1 CBX5 KMT2C REL HDAC4 SMARCD1 NSD3 ATF2 ENO1 ETS2 FOXO1 HIF1A TCF7 NAB1 PHF1 CUX1 KLF2 BCL11B KMT2E SOX4 ETS1 SKIL CHD7 STAT4 RCBTB1 NFKB1 PKNOX1 MTF2 PNN HDAC3 RUNX2 KLF3 BCL11A SMAD4 PBRM1 KDM5B PBX2 PHF5A SMARCA5 ID2 TAF1 KAT2A HBP1 NSD2 NFATC2 NCOA3 SREBF2 LEF1 TLE5 NFKBIA TCF12 IRF4 NOLC1 ELK4 CHD3 TSC22D1 UHRF1 MGA DPY30 MAF HIVEP3 RORC CBX7 IRF7 CBX4 XBP1 HES1 CHD9 FUS PRMT5 RREB1 MYC FOXM1 DDX3X ARID4A TRIM28 CBX1 NFATC1 FOXP1 KDM5A SP4 CCNT2 ERG PHB2 PATZ1 SCMH1 HDAC7 IRF1 E2F8 BAG1 TCF19 ARID5B NPM1 PA2G4 MTA1 RBPJ MORF4L2 BRD7 NFATC3 STAT6 SMAD3 MXD4 MEF2A NCOA4 ASH1L JUNB FUBP1 SP110 SMARCC1 MYBL2 ATAD2 DNMT1 ZFPM1 BCLAF1 RBBP4 ASF1B TBX21 AEBP2 FLI1 ACTL6A NCOR1 EGR2 FOXP3 IRF9 MYCN FOXO3 IKZF2 PIAS1 SUV39H1 STAT1 RUVBL2 KLF13 BPTF KMT2A COPS2 BTAF1 RUVBL1 LMO2 TRIM14 CSRNP1 RBL1 SAP18 RBBP7 HMGB2 KLF6 TAF2 SP100 TAF9 SP3 HAT1 CNBP E2F7 SMARCD2 DTX3L SUZ12 MSL3 BAZ1A EZH1 ELOF1 ETV3 GATA3 SMAD7 TOX POU2F1 NFYA ILF3

Column: NIHMS455856-supplement-11.xlsx-lineageSpecific_12-Unnamed_19
Caption: rank regulators as lineage activators and repressors based on the entire model (Fig. 6d, **Supplementary Table 10**)
Genes (127): AFF4 FOXO3 RUNX3 RBBP4 DPY30 ELOF1 PATZ1 NFKBIA IRF1 TRIM28 SMAD7 NAB1 ILF3 IKZF2 SUV39H1 AFF1 ASF1B SP3 SMARCC1 NR4A2 NCOR1 HDAC3 PA2G4 PHF1 SAP18 PIAS1 FUBP1 DDX3X MTF2 RBBP7 CBX4 SMAD4 BCL11B MYC HBP1 NCOA3 ETS1 KMT2E ELK4 SP110 SMARCA5 SP100 SMAD3 SOX4 HIC1 TCF19 ZFPM1 RORC NFKB1 FOXO1 STAT4 RBL1 DTX1 KLF6 NSD3 KLF2 KDM5A NCOA4 NFATC2 PNN NPM1 SREBF2 ATF2 PHB2 MXD4 HDAC7 KMT2A NOLC1 SOX13 ARID5B CNBP MAF MTA1 TCF12 PBRM1 TOX SMARCD1 MBD2 CBX3 FUS GATA3 SMYD3 KLF3 NFATC1 SUZ12 NFATC3 ID2 TRERF1 RCBTB1 JUNB IKZF3 BRD7 NSD2 STAT1 CBX7 DTX3L KDM5B STAT6 XBP1 TBX21 HDAC4 ELK3 BCLAF1 BAG1 TLE5 ID3 TRIM14 DNMT1 KLF13 HMGB2 BPTF REL TCF7 CHD7 PRMT5 FLI1 SKIL MEF2A UHRF1 IRF7 SMARCB1 ENO1 KMT2C EZH1 LEF1 CBX1 RNF2

Column: NIHMS455856-supplement-11.xlsx-lineageSpecific_12-Unnamed_21
Caption: rank regulators as lineage activators and repressors based on the entire model (Fig. 6d, **Supplementary Table 10**)
Genes (63): CBX3 IKZF1 TRIM25 BRD7 STAT6 ACTL6A RUVBL1 SKIL FOXO3 ARID1A HDAC7 LMO2 IRF5 ZMYND11 PAX5 ZFPM1 YEATS4 CNBP CIITA BACH2 POU2F2 PHF5A CBFA2T3 MEF2C MEF2A PHF1 ZNF318 PBRM1 HAT1 RFX5 TCF4 BCL3 DTX3L HDAC2 FOXJ2 BCL11A MEF2D MEIS1 EBF1 TFDP2 STAT1 KMT2E CHD7 DDX3X HHEX POU2AF1 MORF4L2 JUND SP100 VEZF1 TAF9 ETV6 HIVEP2 FOXO1 TAF2 CUX1 CITED2 CBX7 TFEB SATB1 EED ETS1 E2F4

Column: NIHMS455856-supplement-11.xlsx-lineageSpecific_12-Unnamed_23
Caption: rank regulators as lineage activators and repressors based on the entire model (Fig. 6d, **Supplementary Table 10**)
Genes (71): MEF2A HLX CREB3 PBRM1 MORF4L2 SKIL TGIF1 RBPJ CBFA2T3 TCF4 MEF2C RUNX2 VEZF1 SP100 HSF2 MEF2D STAT6 TRIM14 CEBPG INSM1 PML CHD7 TRERF1 SATB1 MYCL ARID1B SMAD4 SREBF2 EED CIITA HIC1 LMO2 DDX3X KMT2E ENO1 PBX3 ETV6 FOXJ2 ZEB1 RUNX1 NFKB1 PRDM1 RUVBL1 STAT2 STAT1 TCF7 TRIM25 ATF3 BCL3 PHF5A IRF5 NFE2L1 JUND CBX3 IKZF1 MYC MAFB CBX7 KLF9 BCL11A IRF8 ETV3 RELB NR4A2 FLI1 ARID1A PIAS3 HDAC2 CNBP E2F4 FOXO3

Column: NIHMS455856-supplement-11.xlsx-lineageSpecific_12-Unnamed_25
Caption: rank regulators as lineage activators and repressors based on the entire model (Fig. 6d, **Supplementary Table 10**)
Genes (31): TRIM25 CHD7 FOXJ2 CUX1 JUND BCL3 MEF2D PBRM1 PADI4 KLF10 CREB3 SP100 SKIL RBPJ LMO2 LYL1 IKZF1 DDX3X KMT2E TFEB FOXO3 STAT1 MEF2A HLX STAT6 ARID1A IRF5 SATB1 PHF1 LMO4 VEZF1

Column: NIHMS455856-supplement-11.xlsx-lineageSpecific_12-Unnamed_27
Caption: rank regulators as lineage activators and repressors based on the entire model (Fig. 6d, **Supplementary Table 10**)
Genes (38): IKZF1 PHF5A CBX3 TAF2 MEIS1 TFDP2 DTX3L TAF9 HDAC2 TCF25 ACTL6A BCL11A ARID1A DDX3X TRIM25 MEF2D GFI1B HDAC7 VEZF1 MEF2C MYCN CNBP HLF SP100 MORF4L2 ZFPM1 CBFA2T3 TCF4 PBRM1 MLLT3 RUVBL1 FOXO3 SATB1 ETV6 E2F4 LMO2 CUX1 EED

Column: NIHMS455856-supplement-11.xlsx-lineageSpecific_12-Unnamed_29
Caption: rank regulators as lineage activators and repressors based on the entire model (Fig. 6d, **Supplementary Table 10**)
Genes (46): PHF5A MEF2D MEF2A RXRA SKIL ZFPM1 TAF9 RUVBL1 TRIM25 PBRM1 IRF5 TP53 PADI4 CBFA2T3 CREB3 TCF4 FOXJ2 RBPJ FOXO3 CBX3 SP100 LYL1 CIITA KMT2E CREG1 CHD7 STAT6 HDAC2 BCL11A ETV6 LMO4 MORF4L2 YEATS4 LMO2 PURB CLOCK JUND ARID1A STAT1 COPS2 ACTL6A CTBP2 KLF10 DDX3X BATF3 MEF2C

Column: NIHMS455856-supplement-11.xlsx-lineageSpecific_12-Unnamed_31
Caption: rank regulators as lineage activators and repressors based on the entire model (Fig. 6d, **Supplementary Table 10**)
Genes (43): PBRM1 MEF2C POU2F2 DDX3X LMO2 TFEB TRIM25 IRF5 SATB1 ETV6 MEF2A MEF2D CHD7 STAT1 FOXO3 CIITA CEBPB BCL11A CUX1 FOXJ2 SKIL STAT6 PHF5A VEZF1 EED ARID1A PPARG SP100 LMO4 CEBPG CREB3 CBFA2T3 E2F4 CTBP2 RBPJ LYL1 BCL3 HLX JUND HDAC2 RARA KMT2E KLF10

Column: NIHMS455856-supplement-11.xlsx-lineageSpecific_12-Unnamed_33
Caption: rank regulators as lineage activators and repressors based on the entire model (Fig. 6d, **Supplementary Table 10**)
Genes (33): PBRM1 SATB1 FOXO1 CNBP CBX7 GATA3 MEF2A EOMES FOXO3 CHD7 IKZF1 PHF1 STAT6 ARID1A JUND E2F4 TBX21 VEZF1 BCL3 HDAC7 KMT2E CBX3 ETS1 MEF2D ETV6 MLLT3 FOXJ2 STAT1 SP100 TCF7 SMAD3 ZFPM1 DDX3X

Column: NIHMS455856-supplement-11.xlsx-lineageSpecific_12-Unnamed_35
Caption: rank regulators as lineage activators and repressors based on the entire model (Fig. 6d, **Supplementary Table 10**)
Genes (40): LEF1 FUS KDM5B EED RUNX3 FOXJ2 IKZF1 HDAC7 ETS1 CUX1 CHD7 RUVBL1 SATB1 KMT2E ZBTB7B PBRM1 TRIM25 NAB2 CNBP CBX7 TCF7 ARID1A NAB1 FOXO1 BMAL1 SP100 ZFPM1 STAT1 JUND E2F4 DDX3X GATA3 FOXO3 ARID2 MLLT3 PHF1 CBX3 MEF2A BCL11B MEF2D

Column: NIHMS455856-supplement-11.xlsx-lineageSpecific_12-Unnamed_37
Caption: rank regulators as lineage activators and repressors based on the entire model (Fig. 6d, **Supplementary Table 10**)
Genes (67): GABPB1 FOXJ2 ACTL6A MEF2C FOXN3 CBX7 TAF9 VEZF1 BCL3 CHD7 RBPJ EOMES SP100 NAB2 MORF4L2 BCL11A PBRM1 RUNX3 KMT2E FOXO3 ZFPM1 ZBTB25 IKZF1 BMAL1 PHF1 TBX21 JUND ARID1A PHF5A CBX3 KDM5B GATA3 SATB1 STAT1 MLLT3 LEF1 CNBP MEF2A FOXO1 NAB1 SOX4 ZBTB7B BCL11B TAF2 HDAC2 MEF2D CBFA2T3 SKIL ETF1 HDAC7 DDX3X TCF7 E2F4 ETS1 BCLAF1 RARA ARID2 EED CUX1 ETS2 LMO2 FUS TRIM25 RUVBL1 YBX3 SCMH1 TCF4

Column: NIHMS455856-supplement-11.xlsx-lineageSpecific_12-Unnamed_39
Caption: rank regulators as lineage activators and repressors based on the entire model (Fig. 6d, **Supplementary Table 10**)
Genes (35): RNF2 IKZF1 TCF7 ZFPM1 SATB1 MEF2A FOXO1 NFATC1 KMT2E RARA ARID1A RUNX3 CUX1 ARID2 FOXJ2 PHF1 JUND CBX3 HDAC2 CHD7 VEZF1 CBX7 NR4A2 MLLT3 LEF1 ETS1 SP100 PBRM1 MEF2D GATA3 BCL11B STAT1 SOX4 HDAC7 E2F4

Column: NIHMS455856-supplement-8.xls-Coarse_modules_regulators-Unnamed_1
Caption: both the increased number of interactions, and the finer regulatory program (Supplementary Fig. 10, **Supplementary Table 7**)
Genes (464): ARID1A ENO1 LPP MXD4 NFATC3 ASH2L BCL11B AEBP1 ATAD2 HDAC3 BATF BRD8 DACH1 MYBL2 BCOR FOXE3 HLX SKIL KDM5D HOXC4 TWIST2 SP4 SMARCD2 SP110 NFIL3 FOXP2 AFF3 HIF1A STAT1 GATA2 NFE2L2 EYA1 EED TRERF1 SATB1 YEATS4 NCOR1 FOXJ2 PRDM1 AATF HOXB3 MEIS3 TCEAL8 RCBTB1 RBL2 HOXD8 KLF12 ELOF1 TFDP1 HDAC9 SUV39H1 KCNIP3 RXRA TCF7L2 KDM6A ETV1 PBX3 TBX6 IKZF1 RARA TRPS1 EYA2 SOX30 JMJD1C ARID3A NSD2 MYEF2 EOMES TAF1A HMGA2 KMT2C TEAD2 DTX3L SMARCC1 ATF6 LDB2 BUD31 KLF7 NFATC4 KLF4 FOXL1 MAFB TCF3 HNF4A NR2F2 YBX3 TGIF1 GATA1 IRF3 AEBP2 FOXP3 PURB HES1 BMAL1 AFF1 HMGN3 HHEX NOLC1 MEIS1 AFF4 ARID4B PRMT7 ZBTB16 KDM5B HDAC5 PAX1 CEBPD CREB3L1 MYCN NCOA7 RNF2 RREB1 CREB3 FOXM1 RNF141 NFE2 ZFHX3 JDP2 RORA ILF3 ETV3 ZFPM1 BHLHE41 EZH1 ASCC1 KMT2E KLF15 COPS2 SOX14 KLF2 LYL1 DDX3X ZBTB25 MYCL FOXO3 RBPJ NSD3 CREBL2 ASF1A BTAF1 ATF7 BCL6B WWTR1 PHB2 NFKB1 GFI1B FOXO4 CREG1 ZBTB33 SREBF2 MLLT3 CREM TWIST1 TCF4 AHR MSL3 ELK3 SMYD1 NFYB EGR2 AHCTF1 ETV6 SOX9 PML HIC1 FOXD3 HOXB7 GATA6 VDR SMAD4 RBBP4 NFKB2 SOX4 ATF3 ASF1B MAF HMGB2 POU2F3 ZEB1 RORC TRIM14 SOX21 EHF KDM5A PKNOX1 TAF2 NFAT5 CHD9 KDM2B KLF8 FOXS1 IRF9 RCOR2 KLF6 ATF2 RFX5 LMO2 IRF5 MEOX1 CBX3 JUNB CBX5 HDAC7 IRF4 MITF HLF KLF1 NFKBIA PHTF1 SMAD5 SPI1 FOXN3 TLE5 NCOA3 NR2C1 SUZ12 BRD7 PIAS3 FOXO1 HBP1 TAF11 SP100 DTX1 FOXN2 NFATC2 ENY2 MECOM TCF7 ATF4 RUNX3 NFATC1 TRIM25 PNN NKRF TRIM28 TFEB SP3 NFE2L1 IKZF2 CHD7 HLTF ID1 XBP1 TOX L3MBTL2 RBBP7 E2F1 ITGB3BP MORF4L2 NPAT PBX2 IRF1 MEF2A SPIB PATZ1 POU2F2 SMAD2 TEAD1 PHF5A ZNF318 HIVEP3 KLF10 TFDP2 SMYD3 CBY1 BPTF PLAG1 HDAC6 GABPB1 CLOCK CBX2 TCF19 DMTF1 SOX7 CIITA ZNF219 IRF6 MYNN MSX1 ACTL6A NR1D1 LRRFIP1 KLF9 POU2AF1 IRF8 RUVBL2 E2F8 JUND CNBP E2F7 CARM1 RELB DPY30 STAT4 EBF1 MAFF SOX13 KDM3A NR4A3 TCF25 ERG E2F4 NAB1 HAT1 ZBTB7B SCMH1 SPIC MSC ZBTB38 GFI1 SMAD9 RBL1 TSC22D1 PIAS1 E2F6 NR3C2 E2F2 FOXC2 MYSM1 CBX4 CCNT2 ARID3B NR1H3 BCLAF1 CARF HOXA6 IRF7 CSRNP1 LMO4 ARID4A GLIS2 MTA1 RLF PFDN1 GATA4 NFIB STAT3 ETS1 ZHX1 FHL2 CEBPZ PBX1 CEBPA ARID5B STAT2 NAB2 MEOX2 BAZ1A TFEC ARID1B CEBPE HDAC10 RFX7 UHRF1 PRDM5 CBX7 MGA NOTCH3 POU2F1 SMARCD1 HIF3A MEF2C AR NCOA4 BACH1 MYC PADI4 HOXA7 HOXA9 BACH2 PPARG REL TCF12 RUNX1 THRA EPAS1 SOX18 DNMT1 NPM1 HSF2 WDR5 ARID2 HDAC4 CTBP2 VEZF1 ECSIT ZHX2 RUVBL1 SP140 SMARCB1 IKZF3 TAF9 GATA3 PLAGL1 MEIS2 CUX1 FUS ELK4 PAWR TP53 LEF1 KAT2A SMARCA5 TBX21 CITED2 KMT2A MBD2 LMCD1 SAP18 ASH1L STAT6 SMAD3 HIVEP2 PBRM1 MEF2D PHF1 TAF1 ZMYND11 INSM1 ID2 SMARCA2 ID3 BCL11A MTF2 NR4A2 HIVEP1 PAX5 KLF3 TCF15 BCL3 BATF3 RUNX2 PA2G4 PRDM9 CHD3 SOX5 FUBP1 KLF13 POU6F1 FLI1 HDAC2 SUV39H2 SMAD7 ETF1 CBFA2T3 FOXP1 BAG1 NFYA CHURC1 CEBPG NPAS2 PRMT5 NFIX LZTR1 BHLHE40 RFX3 ZFP36L2 CREB3L2 POU4F2 CEBPB ETS2 ZEB2 RARB CBX1
